Paper: PMC12273513
Gene lists read by software from the paper's tables and supplementary files (Rummagene). Names were converted to human gene symbols, whatever the organism studied; row order is not kept.

Column: mmc1.pdf-1-Unnamed_1; mmc2.pdf-11-Unnamed_1
Genes (11): CD14, CD163, CD274, CD4, CD69, CD80, CD86, CD8A, LAMP1, MRC1, NCAM1
